Paper: PMC11335198
Source: Rummagene, which extracts columns of genes from supplementary tables. Genes are given as human symbols even where the study used another organism, and not in the table's order.

Column: 18_2024_Article_5300.nxml-Table_1-Unnamed_0
Genes (14): IL10, CXCL14, TNFSF14, IL7, ENTPD1, DCX, TNFRSF18, NT5E, FGF20, CD40, CCL16, AHR, TLR3, CCL2
